Paper: PMC8864226
Source: Rummagene, which extracts columns of genes from supplementary tables. Genes are given as human symbols even where the study used another organism, and not in the table's order.

Column: Table2.DOCX-0-Gene
Caption: Click here for additional data file
Genes (8): RBM15B, METTL3, METTL14, WTAP, VIRMA, CBLL1, ZC3H13, RBM15
